Paper: PMC7076828 (part 1 of 2)
Source: Rummagene, which extracts columns of genes from supplementary tables. Genes are given as human symbols even where the study used another organism, and not in the table's order.

Column: 12906_2020_2815_MOESM12_ESM.xlsx-Table21-Supplementary_Table_S21_Pathway_of_YGL_capsule-_Hepatitis_B_Disease_target
Caption: enrichment analysis results are provided in Additional file 15: Figure S3 and Additional file **12**  Additional file 12: Table S21. Pathway of YGL capsule- Hepatitis B Disease target. Table S22. Four topological feature values of Pathway of YGL capsule- Hepatitis B Disease target
Genes (33): PSMA7 PKN2 PRRC2C TNFSF10 POLR2A PATL1 POLR2E PTGS2 OCLN TNFAIP3 RUVBL1 SMN1 PPIB TICAM1 CPPED1 RARB PPARA PSMB8 INTS10 VAPA SRPK1 TGFB1 PSMB9 RIT2 E4F1 SOCS1 RC3H1 SOCS3 SON SOD1 PPARGC1A RXRA PSMB5

Column: 12906_2020_2815_MOESM12_ESM.xlsx-Table21-Unnamed_1
Genes (31): TNFAIP3 TP53 SRPK2 SRPK1 TNFRSF1A SEPSECS PSMB9 PLCG1 SRC SMN1 TNF UBE3A TNFSF10 PSMB8 POLR2E PSMB5 PSMA3 RXRA POLR2A RC3H1 UCHL1 TRIM56 RUVBL1 PPARGC1A TLR4 SRCAP PSMD1 STAT1 VAPB VIM VDR

Column: 12906_2020_2815_MOESM12_ESM.xlsx-Table22-Supplementary_Table_S22_Four_topological_feature_values_of_pathway_of_YGL_capsule-_Hepatitis_B_Disease_target_network; 12906_2020_2815_MOESM10_ESM.xlsx-Table_19-Supplementary_Table_S19_Four_topological_feature_values_of_YGL_capsule_-_Hepatitis_B_disease_network_only_includes_targets_for_disease
Genes (170): CREB1 CPPED1 IFNAR2 ABCB1 ADAR CD93 HLA-B AGTR1 EGFR SPP1 IFNL2 ATG12 FAS UCHL1 SGK1 ESR1 EIF3J ITPA NFKB1 CUL5 LDLR CCL5 NUP153 ANXA5 C1QBP TP53 IGSF8 HSPD1 IL2 IFNLR1 INTS10 TG BLNK YWHAE GOT1 CIITA CEP44 DDX3X PUM3 PML XRCC1 HLA-A GSTP1 PIK3R1 SMPD1 ISG15 PSMA3 HGF ALB HCK HSP90B1 PSMB5 CD86 APP SRPK1 APOE ICAM1 IFNAR1 NPM1 RBCK1 CYP17A1 CD4 KRT8 AXIN1 LAMTOR5 IKBKE CDH1 SELL CXCR4 MET CREB3 IFNL3 GABARAPL2 HNRNPK IFI16 NOLC1 CREB3L1 EPHA2 KRT18 PPARA HLA-DRB1 APC H1-4 FYN GPS2 IL1B CXCR3 IRF3 SMN1 APOBEC3G BAX CD40 RC3H1 FN1 FKBP8 EIF2B3 RARB IGF2BP1 IKBKB SRCAP FASLG PATL1 FBXL2 BECN1 IL10RB AMBP BIRC5 HNRNPA1 BTBD1 PSMD1 IKBKG GFAP PTK2B HLA-C RIGI CCNA2 OCLN CD40LG NOP53 CD209 AIP ATG5 NOS3 CP HMGB1 FLNB PSMB8 AR RXRA IL13 IL4 MX1 MMP1 PNKD EIF2S1 POLR2E CXCL10 APOA2 SOCS3 NFKBIA JAK1 GRB2 PLCG1 AGO4 EIF2AK2 STAT1 IL10 AIRE IFIT1 PRRC2C DDB1 CEBPB HLA-DPA1 PIK3CA CEBPA CHCHD2 CD81 IFNGR2 SRC CDK1 HNF1A CDKN3 PTGS2 LGALS3 PSMA7 FOXP3 HNRNPD SOCS1 POLR2A CLDN4

Column: 12906_2020_2815_MOESM10_ESM.xlsx-Table18-Supplementary_Table_S18_YGL_capsule_-Hepatitis_B_disease_network_only_includes_targets_for_disease
Caption: shown in Fig. 5; node interactions of the network are provided in Additional file **10**  Additional file 10: Table S18. YGL capsule - Hepatitis B disease network only includes targets for disease. Table S19. Four topological feature values of YGL capsule - Hepatitis B disease network only includes targets for disease
Genes (171): CREB1 HGF CD93 CD40LG PRRC2C PKN2 PSMB5 ISG15 FKBP8 BTBD1 IGF2BP1 CCNA2 VAPA CD209 TNFAIP3 IL10RB IGSF8 SMN1 ADAR E4F1 CDK5RAP3 INTS10 EIF2AK2 ATG5 PSMB9 CEBPB RARB KRT18 PPIB FN1 SOCS3 AR FASLG HLA-DRB1 LGALS3 DDB1 ALB RBCK1 PLG HLA-A RUVBL1 IRF3 IFI16 EGFR CD81 BIRC5 HLA-C RIT2 AGTR1 MET GSTP1 GABARAPL2 CDKN3 NFKB1 TICAM1 APP PATL1 POLR2E HLA-B AIRE SOD1 OAS3 CD86 SSB BLNK EPHA2 ITPA IL2 DDX3X SRC PIK3R1 IKBKG CXCR4 GPS2 CD4 IL1B IL4R CCL2 CREB3L1 HSPD1 IL13 POLR2A TNF CCL5 HNF1A PML KRT8 ESR1 IRF1 BAX IFNAR2 HCK SMPD1 LDHA FYN CXCR3 CDK1 PLCG1 LAMTOR5 IKBKE IGF2 CDKN1A PSMB8 AIP APOBEC3G CIITA FBXL2 AGO4 TP53 CDH1 IFNL2 BECN1 CEBPA OCLN RC3H1 IFNG CHUK RXRA SGK1 PTGS2 ANXA5 PSMA3 SRPK1 CUL5 NOLC1 NPM1 PTK2B HNRNPA1 CEP44 CPPED1 AXIN1 PSMD1 PSMA7 NR5A2 AMBP EIF2B3 IKBKB HMGB1 HNRNPK IFIT1 CP NOP53 PPARA GRB2 HNRNPD H1-4 RIGI ATG12 CLDN4 PPARGC1A SON GFAP PIK3CA HSP90B1 TNFRSF1A STAT1 ABCB1 FLNB IFNAR1 MX1 EIF2S1 YWHAE APC APOA2 NFKBIA APOE ICAM1 EIF3J GOT1 C1QBP JAK1

Column: 12906_2020_2815_MOESM10_ESM.xlsx-Table18-Unnamed_1
Genes (182): RBCK1 SELL HLA-B AXIN1 CREB3 CHCHD2 UCHL1 PKN2 ATG5 FYN SON PPARA APOBEC3G PUM3 RIT2 MMP1 SOCS3 NFKBIA TNFSF10 ALB PTK2B IL4 IGF2BP1 SMN1 IFNAR2 HNRNPD EPHA2 IFIT1 PIK3R1 HLA-DRA PTPRC HGF NOS3 HSPD1 VAPA ICAM1 IL4R EIF2AK2 HLA-DRB1 CXCL10 PPID LGALS3 TNFAIP3 SH2B3 LDHA SGK1 IKBKG SOCS1 KRT19 SRPK2 HSP90B1 PSMB8 PIK3CA FASLG HLA-C TG APOE OCLN SPP1 CUL5 ANXA5 CD81 PPIB ESR1 EIF2B3 DDB1 SSB NUP153 VAPB PLCG1 TPH1 UBE3A TNF TIGAR PSMB5 KRT18 VPS4B IFNGR2 NR5A2 SEPSECS C1QBP PATL1 CXCR4 PPARGC1A MET HNRNPA1 STAT1 SRPK1 IL10 CHUK GRB2 TP53 TNFRSF1A H1-4 PTGS2 FLNB NPM1 AGO4 CDK1 EIF3J CDKN3 IGSF8 IFNL3 PSMD1 CCL5 TP53RK BIRC5 NOP53 HNF1A KRT8 GPS2 CREB1 POLR2A FBXL2 IKBKB CYP17A1 DDX3X CEBPB GOT1 IL1B GSTP1 PML ITPA PSMA7 PLG SRCAP FAS RARB JAK1 FKBP8 IFNLR1 IFI16 VIM IFNL2 RC3H1 GFAP POLR2E FOXP3 PSMA3 EIF2S1 SERPINB3 CDKN1A IKBKE IRF3 SOD1 BLNK STAT3 ISG15 HLA-DPA1 TRIM56 CXCR3 RUVBL1 MX1 PNKD PSMB9 CD40 LAMTOR5 CEP44 LDLR NOLC1 HMGB1 ABCB1 HNRNPK NFKB1 TLR4 SRC CDH1 TICAM1 EGFR ATG12 CEBPA TGFB1 HCK AMBP PRRC2C RIGI VDR FN1 APOA2 XRCC1 RXRA GABARAPL2

Column: 12906_2020_2815_MOESM13_ESM.xlsx-Table23-Supplementary_Table_S23_Pathway_for_YGL_capsule_-_Hepatitis_B_network_only_includes_intersection_targets
Caption: nodes produced 4338 edges. Detailed information is provided in Fig. 6 and Additional file **13**  Additional file 13: Table S23. Pathway for YGL capsule-HB-mechanism network only includes intersection targets network. Table S24. Four topological feature values of Pathway for YGL capsule-HB-mechanism network only include intersection targets network
Genes (414): PPP3CA ADRB1 IFNA1 CREB3 HLA-E KRT8 CASP9 IL4R EIF2S1 APOA2 ERBB3 IKBKE AR GABRA1 MYC PSMB9 BAX PKIA TNFSF9 MICA BTBD1 HLA-DQB1 PIK3CA PRKCB CXCL11 CCND1 PPARG HLA-DPA1 SPATS2L URI1 NOS3 IGF2BP1 CD80 STAT3 TRMT10C CYP17A1 IFNAR2 CUL5 AKR1C1 STAT1 HSPB1 MAPK14 PIK3R1 LTA IFNG ADRA1A INTS10 E2F2 ESR1 MAP2 SSB CEBPB POR GSR GPS2 NCF1 CHI3L1 CYP1A1 CD14 MRPL3 HTR2C CA2 TNFSF10 EIF2AK2 HLA-DPB1 RFX1 ABAT CP HCK CEP44 CD209 PPIB GOT1 NQO1 RBCK1 SON C4A C3 MBL2 SERPINE1 OAS3 LTA4H PTK2B OPRM1 IL2RA IFNAR1 CAT LAMTOR5 EIF6 IFNL3 TNFRSF1A EPHA2 H1-4 HMOX1 PLG ARID2 CHEK2 PARP1 IL10 NFKBIA PTGS1 CHUK ADRA1B PPARA IFNA8 CHRNA7 IKBKG JAK1 VAPA SOAT1 NCOA1 CHCHD2 PML NFE2L2 RFX2 VCAM1 AIP FLNB MMP2 GABRA3 CDH1 PSMB5 HK2 CCL5 TOP2A F2 BLNK HLA-C SLC2A4 ADRA2C IGSF8 HGF PCOLCE HMGB1 MAVS CASP8 RUNX2 CD74 ADRA2B CXCR3 C1QBP INSR SRPK1 LTBR HLA-B RAF1 CCR2 AHSA1 HIBADH SOCS1 PATL1 GFAP MOV10 APOBEC3B RXRG RIGI CREB1 GSTM2 APOBEC3F NOP16 HNF1A APOE CCL2 NR3C2 HIF1A CDKN3 MMP3 CPD PLCG1 CD86 AIM2 CDK5RAP3 SELE NR3C1 SGK1 IFNB1 BCL2L1 IL4 NCOA2 HNRNPA1 AHR APP GRIA2 IFNA2 HSP90AB1 PELI1 CXCR4 NR5A2 IFNL2 IL1B ELK1 DPP4 RASA1 CPPED1 PPARD RB1 AGT PRKCE FYN APOBEC3C MAPK8 PCNA FAS SMPD1 GJA1 AGO4 COL3A1 E4F1 RIT2 IGF2 AKT1 FOSL2 E2F1 IFIH1 NR1I3 CXCL10 HSPA5 DDX3X PTGS2 EGF GSTP1 CD79A SPP1 MAOB VEGFA CD93 LYZ PRKCA KRT18 DDX60 ALOX5 MMP9 ALB PRKCD RASSF1 CXCL8 PSMA7 HTR3A PPARGC1A AKR1B1 MX1 LPGAT1 CCNB1 SMC5 F8 GSTM1 EGFR CCNA2 OCLN IFNLR1 BECN1 NOS2 CDK2 ATG12 HNRNPK FASLG NR1I2 HSPD1 HNRNPD ANXA5 PTPN1 CCDC86 PDCD1 HLA-DRA ICAM1 DDB1 SOD1 PYCARD TAP1 BIRC5 ADI1 PYGM HLA-DQA1 F7 ACBD3 AXIN1 LDHA CD8A ABCC1 JUN ATP5F1B SRPK2 IL10RB CYP3A4 FOXP3 RFX3 DCAF5 CD55 ESR2 DRD2 APC EIF2B3 YWHAE APOBEC3G PRKACA GRB2 LAMP1 CMTR1 GABARAPL2 PSMA3 CALM1 TP53 IKBKB HLA-DRB1 TOP1 TNFRSF14 FASN NELFCD COX5A PRRC2C FBXL2 HMGCR CXCL2 OPRD1 TNFAIP3 EIF3J NKX3-1 CRP RC3H1 HSF1 CTSD IFI16 AP1G2 ADRA2A NFKB1 ADRB2 TLR4 ABCB1 CDKN1A SRC NPM1 FN1 PLAT AMBP HLA-A CEBPA CDK1 GSK3B DDX60L RUVBL1 MAPK3 TNF GOLPH3 MICB CHRM4 FKBP8 POLR2A POLR2E URGCP NELFA IRF1 HSP90B1 NOP53 MAPK10 ADAR CD81 TGFB1 SMN1 ATG5 FOS TICAM1 PKN2 ERBB2 SELL ADH1B CREB3L1 C5 CAV1 PGR RARB CCDC85B MAPK1 AGTR1 MGAM CD40 CFB ISG15 BCL2 LGALS9 IGFBP3 KCTD9 RXRB LGALS3 SOCS3 CLDN4 IL13 RXRA CTLA4 CD4 ACACA KRT19 BAD ITPA CHEK1 CD40LG PTPRC CCR5 CASP3 CIITA PSMD1 IFIT1 AIRE IRF3 PSMD3 CDK4 RUNX1T1 PSMB8 IFNGR1 COL1A1 APOB CYP1A2 NOLC1 IFNGR2 MET

Column: 12906_2020_2815_MOESM13_ESM.xlsx-Table23-Unnamed_1; 12906_2020_2815_MOESM9_ESM.xlsx-Table16-Unnamed_1
Genes (488): CD74 IFNLR1 RSF1 GABRA2 SREBF1 SH2B3 PIK3CA IFNA8 TPH1 CACNA1S FLNB CASP9 MAPK1 NFKB1 OCLN COL3A1 RFX4 GSR HNRNPD LYZ PPARG YTHDC2 CREB3L1 PSMB5 ADRA1A SCARB1 CDKN3 UBE3A THBS4 ITPA HGF IRF3 HK2 HMOX1 APOE MB EIF6 IL2RA RC3H1 POR GPS2 IFNG CTRB1 POLR2A EIF2AK2 JUN PPARA KRT8 OASL C1QBP MAVS EPHA2 TBC1D20 EGF VCAM1 NPEPPS PRRC2C COL1A1 HTR2A IFNAR2 SPP1 EGFR APOBEC3G KCTD9 NPM1 IFITM1 NCOA2 NOS2 CD4 CLDN4 BLNK DDX3X RXRA KIR2DL3 AXIN1 MAPK14 POLR2E IFNAR1 VPS4B PTGER3 MMP2 IFIH1 SELE HSPD1 NR5A2 FYN ATG5 TLR4 MAOB CAT H1-4 HAS2 PTK2B PTGS2 CYP3A4 GABARAPL2 FKBP8 TP53 RIGI PTPN1 ISG15 NR3C2 BCL2L1 PYGM ADH1B LTA4H HSP90B1 IFNGR2 PKN2 EIF3J IGFBP3 MYC MAPK3 AKR1C1 MAP2 CCL5 FN1 MET ADI1 FBXL2 PIK3R1 HLA-DRB1 BAX ABCC1 CCNA2 CDK4 CHEK1 AKT1 PUM3 IL4R IFIT1 TAP1 IGF2BP1 KRT19 SGK1 C5 GYPA FAS SOD1 TLR9 NFKBIA TGFB1 TNFRSF14 CXCL11 IGSF8 CAV1 AKR1C3 ESR2 CHRM1 RBCK1 MMP1 TRIM14 GSTM1 AR TRMT10C CRP GABRA3 GJA1 PKIA CHCHD2 CXCR3 HIF1A PPARGC1A HSPB1 MBL2 TICAM1 CLEC4M TNFRSF1A SOCS1 CEP44 LTBR HTR2C NR3C1 NQO1 LDLR ADH1C LRRFIP1 AGO4 CD81 KCNMA1 HMGB1 ELK1 PIM1 PSMB9 PCOLCE ADIPOQ SRC DCAF5 CASP3 SELL RASSF1 ADRB1 PRKACA IKBKG IL2 HTR3A XDH PYCARD MX1 GOLM1 ABAT RXRG CHRM2 PSMB8 PLCG1 IL1A AIP MAPK10 CD40LG NR1I3 PPID OPRD1 RUNX1T1 NOS3 HSP90AB1 HLA-DPA1 DRD1 PNKD PARP1 VIM SULT1E1 GFAP F8 CCL2 GABRA6 INSR CXCL10 CDKN1A PLAU GRIA2 GABRA5 TNFAIP3 TP53RK SSB CEBPB SUPV3L1 ANXA5 GSTP1 MMP9 LAMP1 CD14 SRXN1 ATG12 CD8A PLG CXCR4 APOB PCNA RXRB GSK3B PRKCA CD55 MTTP RUVBL1 DUOX2 IKBKE TG HNRNPK TRIM22 IL6 URI1 CES1 SLC6A3 SPATS2L SLC6A4 PPP3CA HNRNPA1 HLA-DQA1 HSD3B1 SON CHEK2 CYP1A2 UGT1A1 GRB2 IFNL3 CUL5 LDHA CXCL8 ICAM1 RUNX2 SRPK2 SRCAP KCNH2 PTGS1 CCNB1 PRKCE GPR183 F3 NOP16 AKR1B1 FASN DIO1 CYP1B1 NUP153 ACACA SLPI E2F1 DRD2 UCHL1 EIF2S1 BAD AMBP ADRA2A ESR1 IL4 PLB1 AHSA1 RFX3 PML XRCC1 TOP2A RAF1 IFNL2 CHRNA2 CD86 COX5A C4A CFB CHRNA7 THBD SCN5A ADRA1D VAPA BCL2 OPRM1 CEBPA PRSS1 CDK2 IKBKB CCND1 ATP5MK HNF1A PRKCD ABCB1 PON1 NCOA1 PPARD RASA1 CYP1A1 GOT1 RB1 PSMA3 PTEN CYP19A1 FASLG PSMD1 NCF1 TIGAR HLA-DPB1 HSF1 F7 APOA2 CYP17A1 PELI1 HMGCR SERPINE1 RELA TFB2M DDB1 CTLA4 E2F2 SERPINB3 F2 TNFRSF9 SOAT1 KRT18 IFI16 RARB CD40 IL1B PPIB EIF2B3 RFX1 JAK1 CASP8 SLC2A4 SMN1 ACP3 TOP1 HLA-C FOXP3 NOLC1 NELFCD HLA-DQB1 VDR GABRA1 CHUK ADRA2C SOCS3 CDK1 PPP2R3A CCR5 HPX CA2 TNF KDR PRKCB MGAM NELFA CHRM4 MMP3 HSD3B2 ADRA1B DPP4 CHRM5 SLC25A15 ALB HLA-DRA ALOX5 CDH1 PTPRC NKX3-1 NFE2L2 SLC6A2 VEGFA MOV10 PIK3CG C3 OAS3 RIT2 SEPSECS DGAT1 GSTM2 IGF2 FOSL2 ATP5F1B PATL1 TAP2 ACHE LGALS9 PSMD3 HAVCR2 IL10 VAPB STAT1 TRIM56 ERBB3 BECN1 IFNGR1 OLR1 CREB1 ABCG2 ERBB2 TNFSF10 CHRM3 MICA SLC17A5 BIRC5 OAS2 ADRB2 CXCL2 PDE3A MAOA AGT MRPL3 PSMA7 NR1I2 HCK HLA-E CALM1 AFP CCR2 HLA-B PLAT LAMTOR5 LTA SARAF TNFSF9 AHR FOS PGR LGALS3 SMC6 IRF1 HSPA5 SRPK1 ODC1 CTSD MPO ELF2 STAT3 SOAT2 KLRK1 CD79A CREB3 NOP53 C18orf21 MAPK8

Column: 12906_2020_2815_MOESM13_ESM.xlsx-Table24-Supplementary_Table_S24_Four_topological_feature_values_of_pathway_for_YGL_capsule_-_Hepatitis_B_network_only_includes_intersection_targets
Genes (378): RSF1 ABAT ALOX5 HMGCR DDX3X CDKN3 MAOB MAPK8 NOS2 RUVBL1 CTRB1 LAMP1 MAPK10 AHSA1 ADIPOQ HSP90AB1 PRRC2C NR1I2 PARP1 CCND1 MAOA TG CD14 IL1A SLC25A15 F8 IRF1 HMOX1 PLAU FAS PRKCE PTK2B CHRNA7 CLDN4 BIRC5 HSPA5 ADRB2 STAT1 CHRM2 SELL MTTP HTR3A F3 KCTD9 CASP3 DIO1 MAPK1 KDR GABRA6 POLR2A CIITA IGSF8 NCOA1 BAD SLC2A4 ACP3 NOS3 EGF SRCAP HSPD1 ADRA2B CASP9 MYC CXCR3 CACNA1S ABCC1 ADRB1 CYP3A4 CHRM3 APC LTA IL13 CUL5 RUNX1T1 GFAP SERPINE1 CD8A IFNL2 HAS2 CCR5 PSMB5 KLRK1 SOCS1 ADH1B DRD1 YTHDC2 PLAT PPARA IL1B IFNGR2 ATP5F1B ODC1 PSMD3 OPRD1 PLCG1 ESR1 HNRNPD SOAT1 PRKCD ELF2 E2F2 GSR TOP1 PGR GSK3B CHRM5 PLB1 RC3H1 SCARB1 CXCL11 NPM1 PDCD1 TNFSF10 URI1 FASN E2F1 PON1 CHI3L1 PELI1 APOBEC3F CREB1 BCL2 HMGB1 IFI16 ESR2 GOLPH3 HNRNPK PYGM CCNA2 IFNLR1 GABARAPL2 CREB3 MICA RASSF1 SCN5A PRSS1 NCF1 VPS4B FYN PTPN1 ADRA1A CYP1B1 COX5A MPO PCOLCE AGT ATP5MK HSD3B2 PSMB8 SRPK1 PTGER3 INSR CD40 AHR HSD3B1 PSMD1 POR OLR1 CD93 NFKB1 APOBEC3C MGAM RELA COL3A1 RARB ALB CHEK1 CXCL10 CP HPX CLEC4M ABCB1 INTS10 CHRM4 KCNH2 ADRA2A NR3C1 NELFCD HNF1A CYP1A2 IGF2 IL10RB PLG SLC6A4 PRKACA ANXA5 LAMTOR5 JUN MMP2 KRT8 EPHA2 GPS2 EIF2B3 ADI1 AKR1C1 SPP1 CHRM1 SLC6A2 IFNAR2 NFE2L2 FASLG DDB1 H1-4 FOSL2 ACACA CEBPA CDK1 BCL2L1 CCNB1 IRF3 KRT18 FKBP8 AKT1 RAF1 CDK5RAP3 PTGS2 IFNB1 APOE CCL5 BTBD1 IFNL3 MBL2 RB1 CAT CTLA4 IKBKB RXRB CDK2 ATG12 CEBPB CD80 EIF3J ATG5 PPARG AMBP DGAT1 MAVS GABRA3 RXRA DRD2 HSP90B1 ICAM1 PTEN SRC HCK HGF TGFB1 ERBB2 VEGFA NOP16 OAS2 EIF2S1 PIM1 PML HTR2C SRXN1 AR PKIA DUOX2 GRIA2 ACBD3 EIF6 CPPED1 MRPL3 APOBEC3G CD4 FOXP3 PRKCA IFNA1 ELK1 CD74 GRB2 SPATS2L F2 BECN1 EGFR NR3C2 PSMA7 HLA-DPB1 AIM2 GSTM2 CYP17A1 LYZ GPR183 SGK1 YWHAE NFKBIA SREBF1 ADRA1D AKR1B1 TP53 GSTM1 FOS CHCHD2 CALM1 AXIN1 CXCL2 AGO4 IKBKE AIRE PIK3CA PIK3CG GABRA1 PTGS1 APOB VAPB PUM3 SLPI CDH1 NPEPPS FBXL2 ADAR DPP4 APP SOCS3 PPP2R3A LGALS3 IL4 NQO1 OPRM1 ADRA1B GABRA5 UGT1A1 IL10 HLA-B IGFBP3 SMN1 FN1 HIF1A OCLN MMP3 TOP2A MOV10 HLA-A ERBB3 SMPD1 CXCL8 HNRNPA1 AIP CYP19A1 PPARD PATL1 MET DCAF5 PYCARD RBCK1 JAK1 MMP1 CEP44 C5 HSF1 IL6 CES1 CHRNA2 FLNB IL2RA PCNA HLA-E CD40LG CASP8 ISG15 ABCG2 HTR2A MMP9 CDK4 DDX60 PRKCB C18orf21 ACHE CAV1 EIF2AK2 AKR1C3 HAVCR2 MAPK14 GABRA2 MAP2 CHEK2 HSPB1

Column: 12906_2020_2815_MOESM9_ESM.xlsx-Table16-Supplementary_Table_S16_YGL_capsule-_Hepatitis_B_Disease_target_network
Caption: active component targets that were indirectly related to disease targets; the fourth type had 3**9**  Additional file 9: Table S16. YGL capsule- Hepatitis B Disease target. Table S17. Four topological feature values of YGL capsule- Hepatitis B Disease target
Genes (406): YWHAE AHSA1 IGFBP3 NR1I2 CD74 HLA-A APOBEC3G GPS2 SOAT1 HIF1A OCLN MAPK14 SGK1 PML AR BIRC5 PSMB5 CAV1 ADRA2C F8 GSTM2 IFNL2 RUNX1T1 IL2RA NCF1 NR3C2 MAOB VEGFA PYGM APP HLA-B CTSD BCL2 CXCL11 CASP9 NR5A2 APOE AKR1B1 HCK MMP10 LGALS9 HTR2C RFX2 CXCL2 ALB ABCC1 CFB CHI3L1 FKBP8 PTK2B HGF PKIA EIF2AK2 NFKB1 CCDC86 CD93 NCOA1 HMOX1 E4F1 IFNA1 RIGI DPP4 SRPK1 MMP2 PATL1 CD86 CRP SON CD8A CHEK1 PLAT NPM1 PKN2 HNF1A FOS PYCARD ADRB2 CD55 CHEK2 SRC ICAM1 STAT3 CD79A C4A FN1 PLG CCR5 SERPINE1 NOS3 RAF1 HMGB1 FLNB CYP1A2 AP1G2 GOT1 HLA-E CCL2 MICA KRT18 CCR2 AGO4 ESR2 ADAR CHCHD2 LTA4H CCDC85B ALOX5 CCNB1 NQO1 HLA-DQB1 CPPED1 HNRNPD GOLPH3 CTLA4 IKBKG CD14 OPRD1 NOLC1 PSMD3 MGAM AKT1 MAPK8 NKX3-1 RFX1 INTS10 PSMD1 SLC2A4 AIRE IGF2BP1 NOP16 CDH1 PCOLCE CCNA2 GRIA2 CD209 FBXL2 URGCP PRKCE EIF3J CCND1 RIT2 LPGAT1 PTGS2 BAX CEBPA EGFR CXCR3 TNFAIP3 TRMT10C MMP3 AIP RUVBL1 PSMA7 BCL2L1 FOXP3 PSMB9 AXIN1 NFKBIA DCAF5 KRT8 SPP1 ABCB1 F7 IFNAR2 PPARA OPRM1 ADH1B TNFRSF1A BTBD1 EPHA2 AHR NOP53 PIK3R1 IRF1 CA2 TAP1 MAPK1 HMGCR MBL2 CDK2 BECN1 SOCS3 MYC SPATS2L C1QBP ADRA2A AGT OAS3 GABRA3 URI1 ANXA5 IL13 ADRA1A CD40LG PCNA CDK1 H1-4 RBCK1 TNFSF9 HLA-DRA GSK3B CEBPB CHRNA7 SMN1 AMBP KRT19 APOBEC3B COL3A1 IKBKE DDX60L ERBB3 VCAM1 POLR2A LTBR E2F2 MMP9 ADRA1B IL10RB PELI1 GJA1 LYZ HSPA5 CAT HTR3A TOP1 IFNAR1 FASN LTA RXRA CPD ACACA IFNA2 APC SMPD1 SELL LGALS3 LAMP1 IGSF8 MAPK3 EIF6 DDX60 ESR1 PGR CLDN4 PDCD1 FYN INSR COX5A PSMB8 GSTP1 MRPL3 HSPB1 IGF2 HK2 CREB1 SELE IFNGR1 AKR1C1 DDB1 KCTD9 NELFCD CREB3 SSB IFIH1 AGTR1 RXRG ACBD3 HLA-DQA1 HNRNPA1 SMC5 HIBADH CUL5 CD80 HLA-C NOS2 IFNA8 HSP90B1 C3 PRRC2C TNF PRKCB MAPK10 PTPN1 HLA-DPB1 PSMA3 IFNB1 POLR2E ERBB2 CHUK ARID2 HLA-DPA1 RASA1 IL4R GABARAPL2 PARP1 MX1 EIF2B3 CXCR4 TLR4 E2F1 ADRB1 PTPRC C5 HSF1 PTGS1 CYP1A1 APOBEC3F DDX3X CMTR1 CASP3 CCL5 CDKN3 GSTM1 PPARG CXCL8 ITPA APOB PIK3CA ATP5F1B JAK1 F2 IFI16 NR3C1 CYP3A4 IFIT1 PRKCA RUNX2 TOP2A PRKCD RXRB SRPK2 ELK1 FASLG RASSF1 CP APOA2 SOCS1 LDHA CD81 RB1 CHRM4 MET GSR ATG5 HSPD1 DRD2 MOV10 TP53 MAP2 POR FOSL2 IKBKB ISG15 PPARD CXCL10 ATG12 GABRA1 PPARGC1A CEP44 BAD RARB NFE2L2 IL1B COL1A1 NCOA2 CREB3L1 NELFA LAMTOR5 CDK5RAP3 ADRA2B GRB2 TICAM1 PRKACA CASP8 RC3H1 IRF3 MICB JUN CD4 AIM2 HLA-DRB1 BLNK TNFRSF14 CDK4 APOBEC3C RFX3 ABAT HSP90AB1 EGF PLCG1 HNRNPK IFNG MAVS PPIB VAPA CDKN1A CYP17A1 GFAP CIITA EIF2S1 ADI1 PPP3CA STAT1 SOD1 NR1I3 CALM1

Column: 12906_2020_2815_MOESM9_ESM.xlsx-Table_17-Supplementary_Table_S17_Four_topological_feature_values_of_YGL_Capsule-_Hepatitis_B_disease_target_network
Genes (377): GABRA3 MAPK3 CRP RASSF1 PTGS2 ODC1 PTPN1 PRKCA KCNH2 IGSF8 DDB1 COL1A1 EIF2S1 FLNB IL13 MAOA ADH1B HSD3B1 GABRA5 APOE SMC5 MAPK10 AKR1C1 NCOA2 SARAF MMP2 CYP1A1 SLC2A4 CXCL2 NR1I3 IGF2 PPARA E2F1 KRT18 PSMB9 RIGI ICAM1 PRKCB DRD2 H1-4 LTBR MOV10 SGK1 AIM2 ESR1 GOT1 RBCK1 GRB2 DIO1 BECN1 NOP53 APOBEC3F CACNA1S PRKACA KCNMA1 MGAM HLA-C CDK2 MMP9 AKT1 ESR2 TP53 PPARGC1A BAD PML SLC6A2 BAX IGF2BP1 MB ERBB2 HSP90AB1 FBXL2 ADI1 HAS2 RUVBL1 FOXP3 IGFBP3 SOCS3 STAT1 HCK CDK1 CHRNA7 TNFRSF1A NKX3-1 UGT1A1 HSD3B2 IL4R DCAF5 AP1G2 BLNK AGT INTS10 NR5A2 CYP1A2 HSPD1 IL2 ITPA PKIA FOSL2 POR CA2 NR3C1 CPPED1 IL6 RXRA CCL5 DGAT1 BIRC5 MAPK1 NOLC1 CYP19A1 HMOX1 VDR HLA-DQA1 PCOLCE CD55 CD8A F8 GSTM2 ADRB1 CHRM5 GOLM1 CYP17A1 CAT POLR2E CD40LG FYN PSMB5 GABRA6 PIK3CA PELI1 GSK3B CHRM3 VEGFA LGALS9 ELF2 CD209 CEBPB IKBKB IFNL3 ATP5MK CHRM1 PDE3A JUN SRPK1 GSTP1 IKBKG ALOX5 AKR1B1 FASN HSP90B1 MX1 FKBP8 APOBEC3B ATG5 ADAR AIP RASA1 SELE BCL2L1 PSMB8 PLG HLA-B PARP1 MAP2 EGF CXCL10 ATG12 OPRM1 CHRM2 ATP5F1B PDCD1 SEPSECS FAS NCOA1 HLA-DQB1 PRKCE CXCL11 CASP3 RFX1 SMPD1 MAVS CCL2 APOBEC3C ACACA IL1B ADRA1B GABRA2 CHEK1 AIRE CHCHD2 AGTR1 RB1 PTEN AXIN1 E2F2 HNRNPA1 CXCR3 ABCB1 CD74 PYGM NQO1 GSTM1 ACP3 SELL PLAU CCR2 CLDN4 ADRA2A MPO HIF1A YWHAE CDK4 ADIPOQ CES1 CDK5RAP3 CDH1 NOS2 IL1A PNKD PCNA CD40 RUNX2 CDKN1A F7 PTPRC ADRA1D ADH1C NR3C2 MAPK8 ABAT SLPI ISG15 MMP3 KCTD9 OLR1 PLB1 CCDC85B HTR3A CUL5 F2 COL3A1 CCNA2 IFNLR1 ERBB3 ANXA5 ACBD3 PKN2 IL2RA TNF EIF3J PYCARD LPGAT1 SSB AR CFB XRCC1 IFNA2 SRPK2 HK2 PUM3 PTGER3 CD4 FN1 TOP2A CHRNA2 APC CASP9 ABCG2 CCND1 TRMT10C HLA-E COX5A ABCC1 PTGS1 CREB3 HNF1A HMGCR IRF3 ACHE IFI16 LAMP1 SPP1 GRIA2 CCDC86 HNRNPD CP NR1I2 PTK2B PPARG SRXN1 GABRA1 LGALS3 SOAT2 GABARAPL2 KIR2DL3 PATL1 GJA1 AKR1C3 RXRG INSR CYP3A4 MTTP STAT3 GYPA EPHA2 CHEK2 NPM1 APOA2 AHR RC3H1 THBD JAK1 PRKCD GSR NCF1 SERPINB3 MAOB EIF2AK2 NELFA CLEC4M MYC PPIB MAPK14 SERPINE1 ALB IL10 DDX3X APP PPARD EGFR CAV1 HTR2C NPEPPS SUPV3L1 HSPB1 MICA CTLA4 NFKB1 CREB3L1 MET DUOX2 OASL THBS4 HTR2A CYP1B1 DRD1 BTBD1 EIF6 AFP PRRC2C CXCL8 PIK3CG PSMD3 AMBP PIM1 CIITA LAMTOR5 C18orf21 CHRM4 SLC6A4 SOCS1 CASP8 ADRB2 IFNGR1 CCNB1 PSMA7 E4F1 IRF1 GFAP HIBADH F3 NFKBIA RARB IFNG IFNL2 CEP44
